Paper: PMC11669947 (part 2 of 2)
Source: Rummagene, which extracts columns of genes from supplementary tables. Genes are given as human symbols even where the study used another organism, and not in the table's order.

Column: JCSM-16-e13672-s001.pdf-91-FGFR1
Genes (38): ACTN1, ADGRE2, ANKDD1A, BID, CBX4, CCND1, CFI, CHD3, CSK, EML4, ERFE, FBLN5, FLVCR2, G6PD, GBA1, HOXB7, HSP90B1, IQGAP3, IRAK4, KDELR3, MSN, PGRMC1, PIK3R6, PLVAP, PTGER4, RRBP1, SCD5, SLC30A1, SNCG, SNX33, SPATA6L, TENM1, TPST1, TWF1, UBXN11, UNC119, ZNF28, ZNF286A

Column: JCSM-16-e13672-s001.pdf-92-CKLF-CMTM1
Genes (37): ADGRL1, ARPC3, ASAP2, ATP1B3, CAB39L, CD27, CD58, CMKLR2, COX6A1, CRIP2, DZIP1L, EIF2AK3, IL27RA, IQCN, MANEA, MAPK13, MEX3D, NOTCH2NLA, NQO1, PLAGL1, PLAT, RASGEF1B, REEP4, SIGIRR, SLC16A6, SLC27A3, SPRED1, STK4, TMEM158, TMEM198, TTC21A, USP6NL, VIT, XYLB, ZC3HAV1L, ZNF430, ZNF83

Column: JCSM-16-e13672-s001.pdf-93-GLIS3
Genes (37): ADCY3, ALDH1A3, ARMC2, C1QTNF2, CAMKK1, CFAP184, CIT, DPYD, DPYSL2, EFCAB7, GLIS2, GNB3, GPR37, INHBE, KLF5, MEIS2, MEOX2, MGAT3, MIF, MIS18BP1, NDRG1, NR5A2, NT5DC2, NUPR1, NXPH3, ODF2L, PAQR7, PCNX2, PLA1A, PTBP3, RASSF7, SEMA7A, SIDT1, SPARC, TECTA, TMEM91, WARS1

Column: JCSM-16-e13672-s001.pdf-94-MELTF
Genes (36): ADM5, B3GALT4, BAX, BMX, CYLD, DHRS1, ELOVL1, ETV1, FLNA, IL10RB, KAZN, KCNQ4, LARP6, LRRC25, MAP1B, MTCL3, MYO9B, PARP10, PCSK5, PDIA5, PHF11, PHLDB2, PKIB, PPIA, PROSER3, RARG, S100A14, SLC4A3, SMPD2, SOCS2, TBC1D10A, TPP1, TRAM1, TSPAN9, VASP, ZFP82

Column: JCSM-16-e13672-s001.pdf-95-NRM
Genes (36): ADAMTSL3, AOC3, ASNS, ATP9A, ATXN7L1, B9D2, BEX3, CDRT4, CLDN15, COL23A1, CPLANE2, CTSB, DZIP1, FAM110A, GORAB, IFFO2, IL1R1, LDOC1, LLGL2, NBDY, NFKBIZ, NUAK2, PCDHGC3, PLK2, POGLUT2, PRICKLE1, PRKD1, RGS16, ROM1, SDCBP, SERPINH1, SETDB2, TDP1, TLCD1, TNFSF12-TNFSF13, ZNF738

Column: JCSM-16-e13672-s001.pdf-96-KIF11
Genes (39): ADAMTS4, ARHGAP27, ARHGEF1, ARSB, AVPI1, CALD1, CATSPERG, CCN1, CD40, CNDP2, DYNLL1, ELOVL6, FRMD8, GGT5, IKBIP, ITM2C, KCNAB1, LITAF, LRCH1, MBNL3, MPZL1, MYZAP, ORAI3, OSTC, P3H4, PDCD4, PFKL, PLCE1, PROSER2, SH2B3, ST6GAL1, SUMF1, TAGLN, TDRD10, TMCO4, TP73, UCK2, USP51, ZBTB22

Column: JCSM-16-e13672-s001.pdf-97-ATP1A1-AS1
Genes (37): ADAM33, ATF3, ATP11C, CARHSP1, CHIC2, CNRIP1, CNTRL, DPY19L1, EBF2, GMDS, ITIH3, LMNB1, MAP4K1, NAV2, PCLAF, PCYOX1L, PRMT6, RAB29, RALGPS2, RCC2, SDCBP2, SEC14L2, SH3BP5, SLC25A5, SMIM14, SPEF2, SPINT1, SPOCK1, STAT2, TGFB1, TMEM67, TNFRSF19, TSHZ3, TSPO, VDR, ZFP69, ZNF624

Column: JCSM-16-e13672-s001.pdf-98-TNFRSF25
Genes (35): AKAP12, AKR1A1, ARAP1, ARB2A, CASP7, CCDC146, CCDC188, CDK6, CREB3L2, FES, GIMAP5, HOXB6, JPH4, LRFN4, LRMDA, ODF2, PABPC1, PDGFC, PGAM1, RAB43, RNASEL, RNF227, SEC61B, SLC6A9, SMPD3, SOWAHC, SPOCK2, TBCEL, TMEM87B, TNFRSF10B, TPK1, TSPAN2, TWSG1, WTIP, ZDHHC13

Column: JCSM-16-e13672-s001.pdf-99-THSD7A
Genes (37): ARHGEF2, C21orf91, CA5B, CBLB, CCNI2, CDA, CDCA4, CHPF2, CHRD, CLIC6, CPLX1, GALNT10, GPM6B, GPR162, HVCN1, MTCL2, MYOG, NBPF19, NIPAL2, NR1H3, PDE1B, PGBD5, PGD, PLOD2, PRRT3, RAB4B, RHPN2, SEMA3A, SEMA4A, SLC22A17, SNAI2, STARD9, SUSD1, TRABD2B, ZC3H12B, ZFP36L1, ZNF117

Column: JCSM-16-e13672-s001.pdf-100-PPIAP22
Genes (42): ACKR3, AKR1C1, ARID3A, ATOSB, BCL10, BMP1, CCDC120, CDC42SE2, CDC6, CDKN2B, CHST7, CKS1B, COLGALT1, DISC1, FBLN2, FLI1, GAB2, GATA3, IGFBP3, LDLRAD3, LOXL4, MAP6, MEGF10, MOSPD2, NANS, NPHP4, PDE1A, PEG10, PLD2, PLS3, PML, PRMT2, RGS11, RP2, SLC16A2, SLC17A7, SLC2A6, SLC35D4, STK32C, SYTL2, TP53I11, TRIM56

Column: JCSM-16-e13672-s001.pdf-101-XXYLT1
Genes (34): ACER3, ACVR1C, ADAR, ARRB1, ATP1A1, BMP5, CCDC122, CCNE1, CLIP2, DHFR2, DRC9, EDEM1, EML3, FUT8, GCA, GDF10, HAS2, IDUA, KIAA1549, LRRC3, MAN1C1, OGFR, PCDHGA12, PCDHGA9, PCDHGB1, PRKD2, SLC38A10, TCEAL8, TVP23C-CDRT4, UCP2, UGGT2, VMP1, VSIR, ZNF544

Column: JCSM-16-e13672-s001.pdf-102-ANKRD29
Genes (38): ADGRE5, AMPD3, BTN2A1, CCNG2, ENPP1, ERF, ESYT3, GJD3, HFE, IDNK, IFIT1, IQGAP1, KIT, MFNG, MNS1, MYF5, MYL9, NAALAD2, NIPSNAP3A, NME1, NR2F1, PCDHGA10, PCDHGA4, PCDHGA5, PCDHGA7, PCDHGA8, PCDHGB2, PCDHGB3, POU4F1, PTPN9, SH3KBP1, SLC30A7, SMCO4, TACC3, TAF1B, TSLIG3C, ZC2HC1A, ZNF837

Column: JCSM-16-e13672-s001.pdf-103-AL354813_1
Genes (37): ARHGEF26, ARMCX2, B3GNT2, DYRK3, FAM184A, FHDC1, GIMAP1-GIMAP5, GINS4, HPS1, HSPA13, KIF23, KLRG1, MAPK10, MEX3B, MGAT5, MYDGF, NBEAL2, NIBAN2, NSUN3, NTNG2, OSBPL10, PCDHGA11, PCDHGA3, PCDHGA6, PCDHGB4, PCDHGB5, PCDHGC4, PCDHGC5, PEG3, PLPP5, PPP1R9B, RESF1, SMIM10, TAPBPL, TCTA, UNC5CL, ZNF487

Column: JCSM-16-e13672-s001.pdf-104-FKBP7
Genes (39): BIRC5, CAPN5, CTTNBP2NL, DNAJB11, DNALI1, EFHC1, FCGRT, GALNS, GNAO1, IL4I1, INSIG1, KIAA1671, LAMA4, LPIN3, LRRC49, MAPK8IP1, MMP25, NAGLU, NLRP1, OXCT1, PCDHGA1, PCDHGA2, PCDHGB7, PEX11G, PI4K2B, PLEKHA7, POGLUT1, PRR11, PTMA, RBP1, RILPL2, SLC16A8, SNX20, SYT11, TEX9, TMEM123, TMEM216, TMEM255A, ZNF675

Column: JCSM-16-e13672-s001.pdf-105-IL17RE
Genes (38): ACTB, AMIGO2, BNIP3L, CBX6, CDK15, CELSR3, CKS2, DDB2, DPY19L2, DYNC2I2, DYNLT3, EPB41L2, FABP4, FAM171B, FAT2, FSCN1, HENMT1, IFFO1, NAT14, NOL4L, PCDHGB6, PIK3IP1, PLXNA3, POC5, RBMS1, RELB, RHBDF2, RNF213, SLC12A9, STK32B, SYTL4, TMEM144, TRAF3, TRIM11, TRIP6, XYLT1, ZNF177, ZNF559-ZNF177

Column: JCSM-16-e13672-s001.pdf-106-SGTB
Genes (35): ACTG1, CCND3, CDC42EP2, CDCA3, COBLL1, CREBL2, CYFIP1, DOCK1, FAM43B, FZD1, ITGA5, LURAP1L, NBPF20, NEK3, NFATC2, P2RY6, PASK, PDK3, PDXK, PGLS, PKD1L2, PLD1, RAP1GDS1, RMDN2, RNF207, SESTD1, SGPP1, SLX4IP, STX2, SULF2, SYNGAP1, TDRD7, THPO, TUSC3, ZNF763

Column: JCSM-16-e13672-s001.pdf-107-RTKN
Genes (33): ABCA6, ADA, ADPGK, APEX2, ARHGEF10, ARHGEF19, ARL13B, CACHD1, CEP164, CES1, CXCL12, DCLRE1C, DCST2, DEPP1, DNAI4, DYNLT2B, FAM171A1, HMCN1, INF2, MKI67, NOD1, PDGFRA, PEA15, PLEKHG5, RAP1GAP2, RHOC, RNF19B, SACK1G, SLC24A5, SOX4, SS18, STAC, TMEM273

Column: JCSM-16-e13672-s001.pdf-108-GALNT4
Genes (40): ABCB1, ACTR3, APMAP, ARHGAP1, ARSA, ATCAY, CCDC191, CDC42EP1, DEGS2, DYNC2H1, ESPN, EVL, FAM3C, FLRT2, GIMAP7, GLB1, GOLM1, HES6, HTRA3, IFNAR2, KCTD7, KIF13B, KIF3B, KLHL3, MICA, NAGK, OCIAD2, PLXDC2, PRRT2, PSMB10, PTTG1IP, RIN2, SLC23A2, SNX18, TMEM165, TMOD3, VKORC1, VMA22, ZC3H12A, ZDHHC15

Column: JCSM-16-e13672-s001.pdf-109-SLC38A6
Genes (35): ABHD16B, ACCS, ACSL4, AFAP1, CALR, CAMK1, CELF2, CHMP4A, ESYT1, FADS1, GLS, GNAI2, HACD2, HYOU1, ITPA, LPCAT1, LTB4R, MPO, NPTXR, NTN4, OSBPL8, PLCD1, PXYLP1, RAD51D, RAP1B, SFXN2, SIRPA, SNTB2, SUCO, TLE3, TMEM140, UBE2E2, ZNF43, ZNF699, ZNF816

Column: JCSM-16-e13672-s001.pdf-110-EMC3-AS1
Genes (34): ABHD12, ABTB3, ADGRA2, ASIC1, B3GAT3, CARD14, CORO1C, DIPK2A, HAUS1, ITPRIPL1, LGALS8, MANSC1, MCAM, NAAA, NAB1, NECTIN1, NINL, OS9, PIGM, PLOD3, RBM43, RCN1, SLC39A11, SMAD9, ST3GAL4, TCTN2, TLCD3A, TMEM50A, TTLL1, TTLL3, TUBB6, TUFT1, WEE1, ZNF670

Column: JCSM-16-e13672-s001.pdf-111-SEMA3C
Genes (36): A4GALT, ARMCX6, BMF, CALCR, CCDC30, CCDC39, CD34, CDH24, CDK20, COLQ, CYFIP2, DCLRE1B, EEF1AKMT3, ICAM3, IGSF3, ITGB5, KCNIP3, LRRC56, LUZP1, NBPF10, NHSL3, PCDHB13, POGLUT3, PPFIA3, PRMT2IP, PTPN18, RBPJ, RDH11, RND3, SERPINB1, SLC29A4, SLC36A4, SLC50A1, ZNF367, ZNF562, ZNF700

Column: JCSM-16-e13672-s001.pdf-112-CES4A
Genes (35): AFF3, ARL6IP1, ATF5, BMP2K, C1orf162, CHSY1, CTDSPL, DCDC2B, DSC2, FOXC1, FOXH1, FOXP1, FZD6, GMFB, GNG12, HMGB3, HMGN1, ITPRIPL2, KIF2A, LYNX1, NAGA, NCEH1, PDZD7, PTPN2, RIT1, SLC2A13, SLC37A1, SNAPC2, SPX, SYP, TIMP3, TMEM43, TRIM4, TUBB2A, ZNF107

Column: JCSM-16-e13672-s001.pdf-113-AL096870_2
Genes (34): ACOX2, AP3S1, BAZ1A, BIN3, CBL, CEP41, CERS5, CPT1C, DOK4, EEF1AKMT4-ECE2, ENPP5, FRZB, GNRH1, HIF1A, HSD11B1, ITGAV, KIF20B, LETM2, MAP3K1, MST1R, PABIR3, PELI1, PNMA1, PRKAG2, ROR1, SH3GL1, SLC17A5, SLC5A10, SPTAN1, SPTLC2, STS, TANC2, ZDHHC23, ZNF568

Column: JCSM-16-e13672-s001.pdf-114-PCDHB4
Genes (37): ACKR4, ADAMTS12, BLOC1S3, C1QTNF1, C20orf96, CC2D2A, CDC20, CDH1, CHST14, CLBA1, DAAM1, DDX39A, ETV6, FAIM2, FBXO33, FCHSD2, FDXR, GDPD5, GK, GXYLT2, HPGD, HSPA5, KIF20A, KPNA2, LMNA, NFE2L3, PDGFRL, PTPRA, RIMKLB, RRAD, SLC2A9, SLC30A4, SNX30, TSGA10, VWCE, ZNF20, ZNF512

Column: JCSM-16-e13672-s001.pdf-115-MMD
Genes (40): ABCA8, AKAP11, APP, ASAP1, ATOX1, CACNB3, CDK1, CES2, CHRDL2, CKAP4, DNA2, E2F8, ENTPD1, GDAP2, GDPD2, GHDC, ICMT, ITGB4, JAM2, MAGED2, MOB1A, MOK, MPZL2, PABIR2, PARP15, PIF1, POFUT4, RAB5C, RAD51B, RCAN3, RGS14, SPRYD3, TK2, VANGL1, WIPF3, YWHAZ, ZNF254, ZNF385B, ZNF627, ZNF682

Column: JCSM-16-e13672-s001.pdf-116-MEG3
Genes (38): ACAP1, ANKRD36C, AP1S1, APH1B, ARHGAP39, BAIAP2, BBC3, CAPZA1, CDR2, CLCN5, CSRP1, CSTB, CTBS, DDHD1, EME1, GJC2, GLYCTK, GNAI3, GRAMD1B, LOXL3, LRRC8D, MT2A, P3H1, PFN1, PLPP3, PROX2, PUM3, SIPA1, SLC22A4, SLC3A1, SLC45A3, SLC4A11, SPATA1, STK39, STX1A, TASP1, TNFRSF12A, ZNG1F

Column: JCSM-16-e13672-s001.pdf-117-AC010542_3
Genes (29): ADAMTS10, AMMECR1, ARHGAP42, CCDC39, CD109, CKAP2, CYB5A, DLL1, EFEMP2, EPB41L4B, GASK1B, IFT25, IRAK2, KATNIP, KNTC1, MANBA, MAP7D3, MYEF2, PACC1, PREPL, RFWD3, SEMA6B, ST6GALNAC4, SULT1A1, TMT1B, TRIM25, TSPAN13, VAMP1, WASF2

Column: JCSM-16-e13672-s001.pdf-118-AL445686_2
Genes (40): ABR, ADAM10, ADGRL3, ALDH1B1, BCR, CALCRL, DOC2B, ENO1, FAXDC2, FRRS1, GPRIN3, GRAP, GSAP, HEXA, HIP1, ITM2B, KIF26B, KMO, LAMA3, LCA5, LCTL, MAST3, OGG1, ORMDL2, PCDHB16, PLEKHG2, PPP1R21, PTMS, RADIL, RASSF4, RECQL, RNASEH2B, RSU1, SKOR1, SLC20A1, SPTBN2, TMEM234, TRAF2, TUB, ZNF718

Column: JCSM-16-e13672-s001.pdf-119-ZNF836
Genes (35): ATF7IP2, C11orf96, CACNA1A, CFL1, CNTN1, DPY19L3, ETS1, FANCF, FGF2, ID3, IGF2, IGFBP7, INPP4B, MAP3K5, MAPRE1, MARCKSL1, MINDY4, MMP17, RAB13, RASL11A, RHOG, ROBO1, RRAS, SLC9B2, SNX32, TAF1A, TEKTIP1, TET3, TMED9, UBASH3B, UBE2S, VWA1, ZNF124, ZNF668, ZNF737

Column: JCSM-16-e13672-s001.pdf-120-YWHAQ
Genes (35): ALDH16A1, ARHGEF3, ATP13A3, CACNG8, CENPF, CX3CL1, CYRIA, ERI1, FAM216A, FBXO5, FGFR4, FKBP2, HIVEP3, IFT57, IGSF11, KIF3C, MEAK7, MXRA7, PAPSS2, PRR13, PRXL2C, PZP, SLC24A1, SLC68A1, SLC6A6, STARD13, SYCE1L, SYDE1, TCP11L1, TRIM73, TSPYL4, YEATS2, ZFYVE28, ZNF707, ZNF841

Column: JCSM-16-e13672-s001.pdf-121-EXT1
Genes (33): ANXA2R, ATP2B4, C1orf159, CAPRIN2, CLDN7, CRLF3, DTNB, EEF1AKMT4, ESRRG, FAM169A, FKBP14, GFRA1, GIMAP1, IER3, KIAA0513, MMP28, NBPF26, NID1, PTGR1, PXDN, SLC16A9, SLC37A3, SPTLC1, SRD5A1, TASOR, TMEM208, TRIM27, TSPAN12, TSPAN6, TVP23C, WLS, ZNF823, ZSCAN12

Column: JCSM-16-e13672-s001.pdf-122-CAMKK2
Genes (35): AQP11, BBLN, BMP8B, CEP135, COL24A1, CPEB1, CSRP2, ERV3-1, FANCG, FRMD6, HEYL, IL15, KDM5B, LZTS1, NBPF11, PECAM1, PLBD1, POLR3E, PPFIA2, PTEN, RAI2, RFX5, RNF125, SASH1, SERP1, SLC16A14, TCTN3, TIMELESS, TMEM170A, TMEM231, TP53INP1, TTC39A, UBTD2, ZDHHC20, ZNF829

Column: JCSM-16-e13672-s001.pdf-123-AC064807_1
Genes (33): ANKH, ARHGEF6, CAMSAP1, CASQ1, COXFA4L2, CUL3, DBNDD1, DOP1B, DTNA, FAF1, FBXO21, HLCS, KCND3, LAMB3, LMTK2, LRPPRC, MFN2, NDUFA6, NDUFV2, NEDD1, NME7, PDE4A, PLPPR2, POMZP3, PROB1, RPS13, SLC19A2, TATDN1, TEX2, TMTC1, TOGARAM1, TOM1L2, TOMM7

Column: JCSM-16-e13672-s001.pdf-124-PDE4D
Genes (34): ACO2, ATP6V0C, CTF1, DDI2, DNAJA3, DNAJC12, EN1, FBXO40, FGF13, GOLGA7B, HDAC4, HDGFL2, IPO5, IRS1, KCMF1, KLHL21, LRIG1, MLIP, MYOD1, NEURL4, NPEPL1, PKD1, POP7, PRKAR2A, REEP2, RPS25, SLC25A4, SPDYE1, SVIP, SYPL1, TMEM245, WDR62, ZCCHC2, ZNF469

Column: JCSM-16-e13672-s001.pdf-125-CS
Genes (31): AHCYL1, ALDH5A1, ANAPC15, ARHGAP10, ASB16, B4GALNT3, CACNA2D1, CNNM2, ECHDC2, EIF3G, EIF5, GINS2, HEBP2, HSDL2, HSPA1L, IDE, KIF13A, MAST2, MICAL3, MTLN, NT5M, PANK4, PCBP1, PRICKLE3, RABEP1, RPS15, SKIL, SLC35E4, SMAD7, TBC1D17, ZNF710

Column: JCSM-16-e13672-s001.pdf-126-TMOD1
Genes (34): ANKRD9, ANOS1, BARD1, CBLL1, CNGA1, DECR2, DENND4B, EPN1, FGFRL1, FLII, FLT1, FXR1, FXR2, GPN3, KIAA0232, KLHL30, KLHL41, KLHL8, MASP1, MEF2D, NDUFA3, NDUFS6, NR3C2, NUSAP1, PDK2, PHB2, PNMT, POLR2J3, PWWP2B, RCOR3, SMYD2, UBL4A, WHAMM, ZNF524

Column: JCSM-16-e13672-s001.pdf-127-AKTIP
Genes (29): AURKAIP1, BEND7, CAMTA2, CMSS1, COX4I2, COX6B1, EBAG9, EMC9, FBXW5, GATM, GOLGA4, HADH, HOXA4, HOXD8, LARP4B, LIPT2, MAP2K7, NFATC1, NFU1, PAM16, PARVB, PHF10, PTOV1, RBM33, RPL37A, RTTN, SPDYE6, TSSC4, ZNF358

Column: JCSM-16-e13672-s001.pdf-128-FAM220A
Genes (34): AUNIP, C22orf39, CACNG6, CDH4, CTH, DAB2IP, DIP2C, ESRP2, FHIT, FOXO3, GNAL, GPS1, HDAC11, HHATL, HSPB7, KPNA4, LGR4, MTFR1L, MYOM1, NAA30, NIPSNAP3B, PKNOX2, PLAGL2, PRKG1, RILP, RPS2, SLC25A11, SLC2A12, SPTB, SUCLG2, SYPL2, TLCD4, WNK2, ZNF341

Column: JCSM-16-e13672-s001.pdf-129-COQ7
Genes (40): AGBL1, AMIGO3, ANKRD34A, APOM, AR, ASH1L, ATL2, CISD1, CLUH, DUSP7, FBXO34, GAS2, GSTM2, HEXIM2, HIGD2A, HOMER1, KLHL11, MRPL38, PCBD2, PDE6C, PNPLA3, PPP3R1, PVRIG, RALGAPA2, RCSD1, RELT, RNF144B, RPL18A, RPL4, RPS15A, SAMD14, ST3GAL2, TCAP, THRB, TMEM184A, URGCP-MRPS24, UTP11, VPS4A, WDTC1, YIPF7

Column: JCSM-16-e13672-s001.pdf-130-ECHDC3
Genes (31): ADAMTSL5, AKAP7, ALPK2, ATP1A4, ATP5MC2, BIN1, CISH, H1-0, HDAC5, HPCAL4, HTD2, IKZF2, LYRM7, MAP3K9, MAPT, MED14, MPST, NDUFA7, PNRC1, POLDIP2, RBM20, RPP14, SMARCD3, TEX52, THAP4, TLE5, TLN2, UBE2QL1, USP38, VEZF1, ZNF423

Column: JCSM-16-e13672-s001.pdf-131-NKX6-2
Genes (36): ADPRHL1, ATF4, BEND5, C14orf39, CCDC62, CDK16, CECR2, COPS3, CTNNA3, EEF1D, EIF1, ENTREP1, HYAL1, INO80C, KANSL2, LAPTM4B, LDAF1, LTAP1, MED25, MRPS24, MYADML2, MYOT, NECAB3, NMNAT1, POLR2J3, PPP1R9A, PSTPIP2, RNLS, SCMH1, SLC25A12, SLC25A37, SPATA9, SYNE2, TMPRSS5, UBAP1L, XIRP2

Column: JCSM-16-e13672-s001.pdf-132-GPD1
Genes (32): AK3, CEP85L, COA8, DDIT4L, DHCR24, EIF4B, ERI3, FMO2, FXN, HFM1, HSF1, IDH2, JMJD6, KEAP1, LMOD3, MID2, MLST8, MROH7, MYPN, PDLIM3, PNPLA7, PTGDR2, PTPRU, RERE, RIF1, SLC25A23, SLC41A3, SRRM2, TECR, TUT4, UBE2D4, USO1

Column: JCSM-16-e13672-s001.pdf-133-AC026464_4
Genes (30): ACTN2, ALKBH7, ANO5, C15orf61, COL4A5, CRLF1, DBNDD2, EMC10, F8, FKBP4, FOXP2, GPLD1, LY6K, MPP7, MRPS25, MYBBP1A, MYPOP, NFIX, PYGO1, RBM38, SHARPIN, SIRAL2, SNAI3, SYT2, THAP11, TSPOAP1, UBXN1, VPS72, ZFYVE9, ZNF628

Column: JCSM-16-e13672-s001.pdf-134-HOXA10
Genes (34): ABHD1, ANKRD40, BTBD6, CACNG1, CLIC5, CLYBL, DMTN, EML1, FAM53C, FRAS1, GTF2IRD2B, IFNLR1, IKZF4, KCNS3, KHDRBS3, LEAP2, LPIN1, NCOA3, NODAL, NUDT3, PDE4DIP, PIP4K2B, POLE, POLR2J, POPDC3, PRRG1, RMND5A, RPL29, RXRG, SCN7A, ST3GAL1, TAF3, THAP9, ZNF25

Column: JCSM-16-e13672-s001.pdf-135-SNHG26
Genes (36): ALKBH5, C14orf180, CA4, CATSPER3, CELSR2, CUL5, DSE, EMD, GID4, GYPC, HINT3, INTS1, LSMEM2, MAPKAPK3, MRPL23, NEU3, NPHP1, NT5C2, PDE11A, PKIA, PLCL1, PLIN2, RAB10, RPUSD4, RUSC2, SETBP1, SMAD3, SPDYA, SVIL, TMEM240, TPRKB, UBAC1, VAPB, VGLL2, WWP1, ZBTB18

Column: JCSM-16-e13672-s001.pdf-136-CIART
Genes (35): ACSS2, ANKRD46, ART1, BAG1, CENPV, DES, EEF2K, EIF3CL, HECTD2, KIAA0408, KIF1B, KLHDC3, KLHL25, KLHL33, LDHA, LRRC2, MAMSTR, MASP2, MCRIP2, MRPS9, NTF4, OSBPL1A, PDLIM7, PPP1CB, PPP6C, PRAG1, RAF1, RET, SCUBE2, SLC9A5, STK25, TDRD6, TMOD4, UBE2D1, ZNF106

Column: JCSM-16-e13672-s001.pdf-137-SEMA6C
Genes (33): ACADL, ACOT6, CAP2, CHCHD3, CNNM4, COQ8A, DPF3, EEF2, HECTD1, KBTBD12, MAP2K2, MAP3K20, MYO18B, MYOM2, NCBP2L, NDFIP2, NIBAN1, NR4A1, P2RY2, PHKB, PLA2G4F, POLR2J2, PRPF39, QDPR, RBM24, RIC3, SGK1, SYNPO2L, TPPP2, USP2, VDAC1, VEGFA, ZNF671

Column: JCSM-16-e13672-s001.pdf-138-EIF4EBP1
Genes (30): ABCB4, ANAPC16, CHRNA10, COX5A, CTDNEP1, EPM2A, EYA4, HMGA1, ITIH6, KLHL23, LRRC38, MCMDC2, NDUFB4, NRDC, NUDT8, PACS2, PHKA1, PHTF2, PITX2, PNPLA4, PPM1N, PPP2R3A, PTPN14, RPL38, RPLP1, SLC38A4, TRAPPC9, UBR3, WDR97, ZCWPW2

Column: JCSM-16-e13672-s001.pdf-139-CCDC69
Genes (36): ADCY9, AMPD1, BZW2, CNBD2, CUEDC1, DDIT4, DDX59, DUSP29, FABP3, FLNC, GHR, GRIP2, HIGD1B, INPP5A, KLF9, KRABD3, LSMEM1, NIPSNAP2, PATJ, PFKM, PKM, PLCB1, RGS5, SAR1B, SERINC2, SGF29, SLC25A30, ST13, TARS3, TBKBP1, TMEM233, TNKS2, UACA, USP24, ZBTB44, ZNF865

Column: JCSM-16-e13672-s001.pdf-140-RF01892
Genes (33): ARAF, B3GALNT2, C10orf71, CARM1, CDNF, CIPC, CLTCL1, DAPK2, DCAF6, ECI1, EIF3F, FHOD1, FOXO4, FYCO1, GOT2, GPATCH8, GPD1L, IFRD2, INSR, NEURL1, PIK3CB, PPP1R2, PRSS56, RASL12, RTN2, SAMM50, SHMT1, ST3GAL3, TMEM150A, UBE2B, UBE2E3, USP25, WDR47

Column: JCSM-16-e13672-s001.pdf-141-RAPGEFL1
Genes (32): ALPK3, ANXA3, CA8, CAMK2G, CCDC192, CDC25C, CEP85, COBL, DNASE1L1, DTWD2, DVL1, ECPAS, GKAP1, JUP, MAF1, MAOB, MAP2K6, MBNL1, MT1X, MYL1, NDUFB10, NDUFS8, NEO1, PRKCQ, RNF150, RNPC3, SIM1, TMEM70, UBALD2, UBFD1, VN1R1, ZYG11B

Column: JCSM-16-e13672-s001.pdf-142-LDB3
Genes (31): ASB11, AVIL, BRICD5, CA14, CASTOR2, ENC1, EPS15L1, GRB10, IRX5, ITGB6, JAKMIP3, KCNJ11, KLF13, KPNA3, LONRF3, MAP10, NDUFB11, NEDD4, PCNT, PEX26, PLCD4, POLR2I, PTP4A3, RNF123, RPSA2, RXRA, SPAAR, SRL, TMTC4, TTC23, XTBD1

Column: JCSM-16-e13672-s001.pdf-143-RPP25L
Genes (33): ADCY1, ADSL, AGL, ART5, BUB1B-PAK6, C22orf15, CACNA2D3, EEF1G, HABP2, IDI2, KBTBD11, KCNA7, LBX1, LRRC3B, MPPED2, MYOZ3, MYRIP, NFIC, NT5C1A, PDLIM2, PHYH, PRKAG3, RFESD, SIVA1, SPDYE2, SYNM, TBC1D1, TMEM108, TMEM120B, TMEM201, UBE2G1, ZBTB16, ZNF784

Column: JCSM-16-e13672-s001.pdf-144-LINC02421
Genes (31): ADCY2, APIP, ARHGEF4, ATG4D, C19orf47, COX7A1, DHPS, DRD4, DUSP8, EEF1B2, FAM50B, FBP2, FITM1, GET1-SH3BGR, GRTP1, HSF2, KIF1C, MBP, NDUFS7, NIPAL1, NRAP, PDE11A, PLPP7, PXMP2, RAB12, RNF126, SBK1, SCN4A, SUGCT, TAL2, XK

Column: JCSM-16-e13672-s001.pdf-145-AC008250_1
Genes (34): ACSL6, ATP1B1, ATP23, DCUN1D2, EFNB2, FKBP3, H3C6, HSF4, MACROD1, MAPK12, MFAP3L, MRPS15, MSANTD1, MUC3A, NRG4, OR51E1, PGPEP1L, PHKG1, PRDM10, RGMA, SH3BGR, SIMC1, SLC2A4, SMTNL2, SOS2, TACC2, TAPT1, TFEB, TLE2, TMEM88, TRIB1, TXLNB, ZNF154, ZNF76

Column: JCSM-16-e13672-s001.pdf-146-ZNF192P1
Genes (27): ABCC6, ATP5F1D, CDCA7, CEBPB, CITED4, CLCN1, DNAJC16, DUSP3, FEM1A, GLUL, GPD2, GPR157, LMCD1, MAFA, OBSCN, OPTN, PAX3, PLEKHH3, PTP4A1, SLC16A10, TBC1D4, TMEM143, TPM2, TUBA4A, VWA8, YBX1, ZNF853

Column: JCSM-16-e13672-s001.pdf-147-NEB
Genes (29): ASB8, BTNL9, CCNG1, CFAP58, CHCHD10, CHDH, DMD, GOLGA6L10, GTF2IRD1, HJV, LONRF2, LRRC14B, MAN2A2, MID1IP1, MLF1, MLXIP, MSRB3, NOXA1, OSBPL7, PAK6, PGP, PNCK, PRKAA2, PWWP3B, RTN4RL1, SEMA6D, SHISA2, TRDN, ZNF579

Column: JCSM-16-e13672-s001.pdf-148-AP001893_3
Genes (30): ANKRD23, ANKRD39, ASB10, ATP1A2, CES3, COL4A4, DDI2, FAM78A, FKBP5, HPN, KLF10, LINGO4, MDH2, MKNK2, MSTN, PGM2L1, PIK3R1, PKDCC, PPP1R3A, PRKN, RNF128, SESN1, SH2B2, SLC37A4, TLL2, TMEM74, TNK2, TOB2, TPT1, TSC22D1

Column: JCSM-16-e13672-s001.pdf-149-KCNA5
Genes (26): AAMDC, AMHR2, ARNT2, CA2, DEPTOR, DNAJB5, ERBB4, FXYD1, GAPDH, GBX1, HOXA13, MYBPC1, MYOZ1, NOS1, PGAP4, PITX1, RADX, SELENOW, SLC16A12, SLC6A8, SPEG, TBX1, TMEM38A, TRIP10, TSPYL1, TUBA8

Column: JCSM-16-e13672-s001.pdf-150-AC092611_2
Genes (25): ABRA, AMY2B, ASB12, ASB4, BOLL, CAPN3, CD300LG, COX6A2, DBNL, DUSP26, GPR179, HSPA2, MYL11, NKAPL, PLEKHF1, PLEKHN1, PPDPFL, PPP1R1A, SGCA, SLC25A25, SNTA1, SOX6, SYNPO, TSPAN8, UGT3A1

Column: JCSM-16-e13672-s001.pdf-151-AC138904_1
Genes (30): ASB2, CRHR2, DENND2C, FAAH, FLRT3, GDAP1, GMPR, GSDMC, H1-2, ITGB3BP, JPH2, KBTBD13, LMO1, LRRC20, MIB2, MYLK2, NKAIN2, PER1, PERM1, PGM1, PLAAT1, PTPN20, SCN1B, SLC14A1, SLC38A3, SLC47A1, SMCO1, TLE1, UCP3, VWA7

Column: JCSM-16-e13672-s001.pdf-152-SIX2
Genes (25): ABLIM2, AGMAT, ALDH1L1, ALDH8A1, ATXN7L2, CAMK2B, CNKSR1, DOK5, GADD45GIP1, GADL1, GAMT, HMGCS2, IMPA2, IP6K3, KCNT1, KLHL38, PFKFB1, PGAM2, PKP2, PPP1R3C, PPP3CB, RASSF10, RORC, SPOCK3, TCF15

Column: JCSM-16-e13672-s001.pdf-153-AC091563_1
Genes (28): ACTA1, ALDOA, ASB15, CACNA1S, CDH22, CMBL, COL4A3, EEF1A2, FHL3, G0S2, GPIHBP1, HAPLN2, HES1, ITIH2, KCNJ12, MYBPC2, MYH13, MYORG, PPM1J, PPP1R3B, PYGM, RGS9BP, RYR1, SATB1, SLC29A2, TCEA3, TRIM7, UNC13B

Column: JCSM-16-e13672-s001.pdf-155-CABP1
Genes (25): CD38, CFAP53, CKM, CMYA5, CSF3, CYP17A1, DCLK3, DYRK1B, GDA, KCNN2, KCNQ5, LMOD1, MN1, MYLK4, NKAIN1, PAIP2B, PFKFB3, RAD23A, SLC22A3, SLC7A2, TMEM266, TMEM52, TNNI2, TPM1, WNT4

Column: JCSM-16-e13672-s001.pdf-156-PEBP4
Genes (25): ACTN3, AJAP1, AQP4, ART3, ATP2A1, ATP2B2, B3GALT1, CDH20, CFAP46, CHAF1B, COL28A1, GADD45G, KLF14, MYH1, MYH2, NEK10, NOTUM, PITX3, RASA4B, RNF157, SH3RF2, TLR9, TYRP1, UPK3A, USP6
